Paper: PMC11058662
Source: Rummagene, which extracts columns of genes from supplementary tables. Genes are given as human symbols even where the study used another organism, and not in the table's order.

Column: fonc-14-1390105.nxml-Table_1-Gene_Name; fonc-14-1390105.nxml-Table_1-Gencodev44_ensembl; DataSheet_1.docx-3-GENE_NAME
Genes (25): VCAM1 DKK1 EDNRB GADD45A LAMP5 CD19 TSPAN7 TGFBI HGF PTPRC CD27 MT1F CCL3 NDNF IFI6 PRDM5 ADM BTBD3 IFITM1 CCND1 DUSP4 CXCL12 CD81 PRR15 ST3GAL6

Column: DataSheet_1.docx-2-GENE_NAME
Genes (62): RNASE6 DOCK10 TMEM156 GADD45A ESRRG MLIP CCL3 ST3GAL6 GPR15 TXLNB VCAM1 TGFBI EDNRB C1QB DUSP4 IFI6 H2AC6 IGLL5 PRDM5 CXCL12 CD81 MANEA TMEM131L IFITM1 ADM HLA-DRB1 BTBD3 GPR183 AXL CTSW HLA-DRA PTPRC NEB LAMP5 CD14 TSPAN7 PTPN22 CD5L LYZ MS4A6A HGF MT1F CTSH PRR15 H1-2 CD27 SELENOP SWAP70 SLC2A3 HLA-DPA1 FYB1 SLCO2B1 CP CD19 CD36 MYO1G NDNF H2BC21 LSAMP CCND1 DKK1 HLA-DPB1

Column: DataSheet_1.docx-4-GENE_NAME
Genes (23): CD27 PRR15 NDNF DKK1 CCL3 MT1F CXCL12 ADM IFI6 EDNRB PRDM5 HGF TGFBI DUSP4 TSPAN7 ST3GAL6 IFITM1 BTBD3 GADD45A VCAM1 CCND1 LAMP5 PTPRC

Column: DataSheet_1.docx-5-TARGETED_MM_GENE
Genes (8): CCL3 EDNRB VCAM1 ADM CXCL12 CCND1 HGF DKK1
